Paper: PMC5503627
Source: Rummagene, which extracts columns of genes from supplementary tables. Genes are given as human symbols even where the study used another organism, and not in the table's order.

Column: oncotarget-08-39497-s003.xlsx-hyper_in_shUHRF1_KD-Unnamed_7
Caption: and 356 hypomethylated regions in UHRF1 knockdown cells compared with their control knockdown counterpart (**Supplementary Table 3**)
Genes (299): VPS13B, PAXBP1, HELLS, SEC22A, EFNA5, KLRD1, AJAP1, ROBO1, IL10, FSTL1, DPY19L4, MOB4, PRKCE, TICRR, NPHS2, SETD9, RNF44, CEP112, WEE1, TBC1D9B, TARS2, KRTAP19-8, MCTP2, ABRAXAS2, PTPRG, TNFAIP8, DPT, TUFT1, SNRPB, CNMD, CPLX2, KDELR1, CCDC39, CRTAC1, CXorf49, EDC3, PPID, SOX4, FSTL4, MARCHF8, BMPER, IFI44, KIAA0825, GOLGA8A, OSBPL1A, ATXN7L1, SDK2, SASH1, SLC30A7, SENP8, UNC5C, SLC38A9, CTH, METTL16, CPA3, COQ2, NRIP1, ACTR10, SYK, LCORL, SLC26A4, GNAI1, MDM2, HEATR5B, CHMP2B, CST8, CRACD, KHDRBS3, PAQR5, PDLIM1, TRIM32, DEPDC1B, DUSP5, KLHL6, MRPL22, STK33, ROCK2, RALBP1, GIGYF2, ICA1L, SLC7A2, MGST1, SFRP2, MNAT1, CTSO, GSG1L, BRMS1L, NUDT7, CLDN25, PSMF1, MAP1LC3A, GPAM, CLMN, ODF1, PLPP5, CECR2, PRRX1, SLC35D3, RSU1, GRSF1, ZRANB1, ADGRA3, METTL4, GRIK4, SEC16B, HBP1, PCDH10, DNAJC19, FOXC1, ARL6IP6, RNMT, ARHGAP24, E2F3, LRRTM2, KLF9, JAK2, MSMP, RD3L, SKP1, RASL11B, MKLN1, PTPN12, ECHDC1, PPP1R16B, AAMDC, NCOR1, EML6, RPS6KC1, LRRC37A3, MYOC, PGPEP1L, CNRIP1, THY1, KIF24, CHSY3, GABRA5, KIF2A, SMAD2, NAA40, MRPL37, AKAP9, FAM124B, SNTB2, KIAA0319, TM2D1, INSL6, FNDC9, ATP8A1, AKAP6, ZDHHC9, ABCE1, ZNF621, ALPP, TMEM178B, RBFOX2, PBRM1, ATL2, CLCC1, SMYD3, RORA, RIDA, FMNL2, BIVM, CSNK1G3, RPS27A, PCCA, PTCHD1, CDC14B, C14orf132, HSD17B13, PSD2, NF1, SERGEF, CAB39L, VAC14, TMEM59, GFI1, BTG2, BLTP3A, NUDT2, FANCC, RTL4, SEPHS1, ASTN2, CHN1, MED13, RADIL, MED19, KCNH5, SAA1, TMEM37, ORMDL1, TFDP2, NCOA1, OXNAD1, DERA, DPYSL5, ATP5F1C, PRPF40A, SRXN1, ESD, SLC31A2, MEX3C, SUSD2, MYBL1, RAB31, TCAIM, TESK2, GRIK2, ZNF730, KAZN, CORO2B, JADE2, CDNF, FA2H, MAML3, TRPC4AP, SIK3, ZNF93, AFF2, ADAM17, GOT2, TRIP12, EPHA3, GTF2H2, WASHC2C, STRIP2, COA1, ATL1, FOXJ3, CDAN1, EYS, OSBPL11, PELI2, ADTRP, ARHGAP15, SCML4, MYB, MIDEAS, CACNB2, DNAI3, COMMD1, GPHN, GOPC, NPPB, ZNF318, FSHR, CNTN5, RALY, DENND1B, MOB1B, KIF27, MIPOL1, CBLB, GOLGA8K, FCN1, NAT8, TP53BP1, SMG1, KLF12, OR1L1, ZNF608, VSTM5, FRYL, RPS6KA5, KIF4B, AKNA, MEX3B, KCNAB1, TRPM7, CYP51A1, MAF, MAX, PLIN2, SP3, YTHDC2, DOK6, ATP2C1, RGPD2, NUS1, FAM13B, SREBF2, APTX, TIAM2, MCTP1, POLI, TDRD7, BARD1, SAMD12, BATF3, NACA2, FAM90A7, OR10G7, DUSP22, FASTKD1, MGAT5, LDHAL6A, UBE2D4, SCGN

Column: oncotarget-08-39497-s003.xlsx-hypo_in_shUHRF1_KD-Unnamed_7
Caption: and 356 hypomethylated regions in UHRF1 knockdown cells compared with their control knockdown counterpart (**Supplementary Table 3**)
Genes (229): NAGS, SMARCA2, GPSM1, ADCY1, SEMA5B, ARHGEF26, DTWD1, C2CD4B, FAM216B, RAB10, MRGPRX2, PCDHA13, C2CD3, PLEC, TEX19, SAMD5, ERO1B, FNTB, DCAF12L2, GRM5, CBLN2, MICA, GPHN, EML1, NEB, GYPC, GABRG2, KCNA10, NCR2, VRK2, DOCK1, HPS3, CDH12, PLCH2, C1QL3, RNGTT, FREM3, TMEM202, BIRC3, SLC46A3, CALN1, FAM76B, IL17RD, ZFAND2A, SPANXN2, SHISA4, MEF2B, CSTF2T, IL7R, ZNF716, CYCS, SYNDIG1, EDN1, NRXN1, XRCC2, ARCN1, OTOL1, MAP1LC3B2, APP, GPR25, TFPI, TMEM158, RUNX2, DAPL1, NOS1, TNFSF13B, TNFSF18, LRCH1, EDIL3, MN1, CDYL2, GAB4, TP53TG3, PAQR4, ITGA8, FIGNL2, LCLAT1, FHL2, MYT1L, SUMO3, DDX60, MEP1A, ISM1, ZNF521, C7orf25, FNBP1, KCNH1, TXNDC2, CDH5, TRIM69, TMPRSS6, MGAT5, MROH9, POM121L2, KCNV2, DYSF, EN2, DNAJC5, PCDHA2, PLD5, GAP43, ABCA12, XYLT1, NR5A2, OPCML, CDH18, NPL, LSP1, TFAP2B, MTHFD1L, LMTK3, SNORC, SLC38A9, HOXB3, ZPLD1, ATP8A1, SLC35F4, DLX4, CHRDL2, CAMK1G, MITF, SLCO3A1, VEGFC, COL12A1, NCKAP1, SND1, PLEKHG1, FBN1, CEACAM21, PGM1, ULBP1, RBMXL3, IL9R, PXDNL, EYS, NFATC2, SFTPA2, DRD5, ZNF74, KCNJ3, EFNB1, CACNA1E, RHOXF2, SPCS3, C1QTNF9B, RUNDC3B, FERMT1, GPR26, ALOX5, PALLD, HMGB4, DPP10, SAYSD1, CEBPD, FERD3L, FAM114A2, ACTL9, ARFGEF1, CD2, WSCD1, LINGO2, KCTD16, TIGD3, ATP7B, PARP11, KCTD15, EBF2, NRSN1, NELL2, MAL2, OR8K5, DAOA, SEC11C, DOCK7, IRS4, LBH, WNT4, GNA14, H4C2, LYPLAL1, CPEB2, IL22, IRAK4, CYP26B1, TBCK, CNIH2, CCBE1, RSPO2, SDR16C5, CHD6, BCHE, GJA1, PRR35, LRP2, MOCS1, CHPF, TRIM51, KASH5, KCNK1, OTOGL, NOCT, ZSCAN20, ARX, URI1, ATF1, ST3GAL6, CD180, HMSD, C16orf82, KCNJ12, PTGIS, PCDH12, DSTYK, SIKE1, NUDT12, NAV1, CCDC188, ABHD6, PCBP2, PALM2AKAP2, LUC7L3, SHANK1, TP63, MOSPD1, PEA15, ANKRD60, PLEKHG4B, TRPM8, CYP26C1

Column: oncotarget-08-39497-s002.xlsx-Higher_methylation_in_Y79-Unnamed_5
Caption: 57265 regions with higher methylation and 20117 regions with lower methylation could be identified (**Supplementary Table 2**)
Genes (1197): TOX2, CDKL1, MUC12, APOC1, TTC27, GMFG, PLSCR3, HOXA1, LHFPL5, ZC3HAV1, MCEMP1, ZNF14, HOXA6, RUNX1, AFF2, SNAPC4, CTSW, VPS37D, TEX11, GABRB3, SDHC, ZNF304, SNRPC, TCF4, FBXL22, KANK3, GAGE12F, MYO15B, ASCL5, FXYD3, OR1F1, DBX2, PRKAR1A, FAM135B, IFT38, ESX1, INTS2, ID4, CCDC83, VWC2L, C3orf70, ASAH2B, AP2S1, CRISPLD2, TCF20, ADRB3, ZNF200, TMCO4, SLC6A5, NDUFA6, FHIP2A, ZFP14, LIMK1, ANO10, RASGRP4, LDAH, ERG, PCDHGA11, RNF144B, MKS1, TESK2, LPAR1, SLC35G6, FFAR4, HTR6, CCDC126, CYP24A1, KLK7, FLI1, LTC4S, SIRAL2, GRAMD2A, CCDC152, NLRP12, GPR101, GADL1, CNOT10, OPN1MW2, SEBOX, LUZP1, WAS, MICB, FAM177A1, ZNF805, THOP1, ZFYVE28, DNAH3, NAXD, NTAN1, SPESP1, HOXB6, ZNF208, BRME1, SLC39A3, COL19A1, OR1I1, SLC25A25, CFC1B, PHLDA1, KCNS3, PRR21, MACROH2A1, EMP3, TMEM196, ACCS, ZNF570, E2F8, SLK, PRLR, TYROBP, RTL6, GAPVD1, GJB6, GNA12, GTF3C6, TLN2, GDF15, DENND6A, NFKBIZ, PDPN, HOXD10, ZNF492, GTF2H5, NUMA1, IL17C, DUOXA1, C19orf67, GTF3C3, RASAL1, FNDC1, VPS36, SPG11, PDRG1, KIF6, EZH1, BEX5, CHRM3, KIF2C, PAK2, VPS18, ELL2, WDR70, TRAPPC12, ASCC1, PRPSAP2, CIMAP1B, NXPH1, SLC25A44, MAPK1IP1L, NXF2B, RFESD, SUCLA2, SLC7A10, STAG3, SMARCD1, TTC4, FOXC2, FCHO1, PPT2, SYN1, CAMK1, GCA, CMYA5, LRRC75A, TMEM74B, H1-0, DNA2, ACAP1, ZNF235, ZAR1, CHUK, UBA52, ETS1, GABPB2, ZNF234, CTSV, RABGAP1L, IPO8, SLC6A2, HTR1B, RANBP2, NAA16, ATXN1L, PHLPP2, TRPM6, SIGLEC14, LAMTOR3, MT1A, FUNDC2, BSCL2, PGR, FBXO21, VGLL4, KCNQ4, MMP15, SULT2B1, DOCK2, LSM12, ZNF341, ZPBP, COL9A2, ADRA1A, OR5A1, CUEDC2, TMEM225B, ELMO3, NMNAT1, FAM228A, CT45A9, KCTD12, RNASEH2C, NSD2, RBAK-RBAKDN, EIF4E, USP50, SLC6A13, EPS8L1, TRIM64B, CATSPERE, DCAF12, ZIC3, MRPL16, MROH2A, GIPC2, CLIC6, PRKAG2, ICA1L, RPA4, ZNF454, OR11A1, PHF11, H2AB2, TSKS, DIO2, TLCD2, SLC38A7, APBB1IP, COX5A, ANAPC4, TMEM109, KCNC3, SLFN13, DCLRE1C, C2, ENOSF1, SLC34A2, PTPRT, FAS, PTTG2, FICD, TSC22D3, H3-5, PGPEP1, ZNF728, PHKG1, SRPRB, M1AP, TRPA1, HPS1, PEG10, COL11A1, BTBD9, FRG1, DTNB, TRA2B, CAMLG, GDNF, PDE10A, SAGE1, ENPP4, RNF215, SLC9B1, ARSD, GCSAML, SPANXB1, MAGEA2, GABRA4, NFE2, SNCAIP, MEF2B, TNNI3, FGF5, CLSTN1, PGCKA1, SDHAF1, SMYD5, NFU1, PTP4A3, FANCI, NR2E3, L3MBTL1, CDYL, TNFRSF10C, WNT9B, MYL11, FADD, FOXA2, TTC28, TTI1, MTCH2, MYO7B, GTF2H2C, CA5B, TRIM17, RIPOR1, STXBP2, GCM1, NLRP6, BORCS7, CUEDC1, ZIC4, NWD2, LONRF3, FAM20B, EYA4, CRISP2, PCGF3, HRC, POTEA, UQCC3, MRPS24, PIWIL1, ATG5, PPP4R2, HLA-F, FLT1, FANCG, FER1L5, RSKR, ZNF433, SACK1E, ZNF512, TMEM91, WNT6, NAGS, SLITRK4, MEST, DCDC2, BOLL, MCFD2, LPAR6, MANBAL, SSBP4, EDNRA, CWH43, NME5, BDP1, SMG8, ARPC2, PTCHD4, ANXA2R, RBM24, SLC13A3, ZNF713, INPP5F, GRSF1, SVOPL, SPAG4, BTN1A1, SLC4A5, BMP8B, NDST1, LTBP1, TMEM101, VN1R2, CTXN2, FFAR3, LMO3, YTHDC1, ZNF623, BCAR3, SHLD1, B3GNT9, CPEB1, MCU, MYH11, FCER1G, SRD5A2, MEIOSIN, CEPT1, GPRASP3, NXT2, SLFN11, NOL3, ADAT1, SART1, KLHL12, PRSS3, RAB13, TEKTL1, ARF5, CTF1, AGAP3, UBE2V2, PLEC, ORAI1, IFT46, TSLIG3C, TNXB, LAMB1, FIGNL1, PLEKHM1, NHERF1, CALCB, SMIM45, WIF1, ADCY1, RBM15B, TMEM220, ZNF468, COL27A1, IGFLR1, TEX30, SPAG17, POTEH, C2CD5, VDAC3, ASRGL1, SAR1B, ALOX15, MPC1L, ITPRIPL2, OAZ3, DBNDD2, CPNE1, EXOC6B, ZNF556, PLAAT5, SLC34A3, NCAM2, ZNF572, ARPP21, PRKAR2A, UBE2J1, ZNF282, ECHDC2, H2AC12, KRTAP10-5, CDC25B, DIPK1C, TWIST2, ATP8A2, SGIP1, DNAJB12, KCNG1, DCTN1, FUT6, MXRA7, PSKH2, IER3, MMP19, PPA2, CTDSP1, KL, PIP4K2A, SRRM5, CSTF2, PINLYP, LYPD4, PCTP, MCAT, RBFOX1, MAPRE3, CLK3, SMARCA4, NAT14, PTF1A, KCNMB3, GNA13, POM121C, IGF2, TRMT10B, HMGXB4, C1QL2, ZNF615, PKIA, GAL3ST3, SNX32, PNKP, CATSPERZ, SLC25A45, C12orf76, CPT1B, DDX27, MAPK14, EIF2D, GPRC5C, CIDEB, PCSK1, ETAA1, EEF2K, PLGRKT, BMP4, STK25, KLK13, USP49, KRI1, GIT2, MED4, ZMYND10, FAM151B, RNF103, ENDOG, NKX2-4, CERS3, ERVH48-1, PES1, NFKB2, EREG, VPS13D, PCP4L1, CELF2, FAM111B, KLHL33, DPM2, ZNF16, REEP1, B3GALNT1, TSACC, ZC3HC1, RPSA2, EVPL, EFHC2, RHOBTB1, CLDN18, KRTAP12-1, H4C4, PSMD11, ZSWIM4, ZNF214, VRK1, PHYH, NAP1L5, ZNF627, TMEM221, LIMS1, SPACA5B, PREB, POMGNT1, CEBPZOS, RECK, RPP14, NFE2L3, CYP27A1, C9orf153, CT45A6, FURIN, HMBS, CCP110, NAV2, BRCA2, LUZP4, IHO1, RPL19, MAPK8IP1, CASP10, ST6GALNAC1, NFKBIE, ALDH1L1, PPP1R2B, JPH3, GAGE12D, SLC35G5, MDC1, LRTM2, CDK12, C10orf88, MLX, SV2A, CTHRC1, GPR107, HYAL4, GJA5, MBP, GSC2, RPAP1, NAT8, SULT1B1, NOC3L, SLFN12L, IMMP2L, F2RL1, UBALD1, EPCAM, LYPLA2, NR2C2AP, RPL32, RPL27A, TMPRSS2, ABL2, HIBADH, LDHC, GNAS, PRDM13, MRPL9, CIMIP2B, ZNF107, CHMP3, GPR84, AIF1, HSPA1L, ACBD4, LCE3A, CTDSP2, SYT1, RAB21, MSGN1, FAT1, HHIP, PIK3R4, PLCH2, RREB1, BCL9L, MAGEA4, FAM135A, EIF2AK2, DACH2, BEND4, TRPC7, JAK3, TMCC3, OTUD3, ALX1, TM7SF2, ANO5, RNF223, CAV1, GH2, P2RX4, SLC15A2, RPF2, TWIST1, RAB39B, TGFBR3, GGT7, ATP6V0A4, MCTS2, DDX28, DENND2D, BDH1, ARSA, RAB43, MATN2, VASH1, MYORG, GRN, TGDS, UGGT2, MARVELD1, PROK2, TRIM65, PLEK2, C1RL, RAP1GAP, RPL6, CT83, NEURL1, UPF1, DDAH2, ENTHD1, ADD3, CCR7, RFC5, LRRC36, ALPK3, NDUFS2, MYT1L, KANK2, CLIC4, S100A11, SH3GL1, NEMF, LHX8, TCHP, NABP2, MFAP2, ZNF747, FABP3, CCND3, PRDM7, SOX1, ELP6, PFKFB2, MS4A13, PLIN2, DHRS4L2, C5orf24, TAF7L, OASL, SCP2, HOOK2, IQCC, ATE1, RAB6B, CPQ, SFMBT2, CHCHD2, PRR7, DNAJB1, BGN, MPDU1, USP29, DEUP1, ZC2HC1C, UGT1A7, CABP4, DCAF8, IQCN, DHX40, PLAUR, FLRT2, USP6, EIF4G1, DAO, MCMDC2, CLDN14, ARHGAP45, CACNA1E, RAB19, MINDY4, RNPEP, ATG4C, POMT1, DNAAF1, GPR148, ABRA, WSB2, WHRN, MAP3K1, CYB561, ST8SIA4, NNAT, BEX3, TEX2, ABCC10, RCN3, SPATC1, C16orf89, TBC1D20, TPM4, KCNAB3, EFCAB13, ABI1, NUDT9, GPR139, NUP42, TMBIM4, TMEM35A, PLEKHH2, PPM1M, POLR3F, ARMCX4, AGAP2, LRPAP1, FGF10, KCNE1, HOXD8, C1orf198, ARHGEF1, C1orf56, RETN, NPR2, ELAC1, CACNB3, SPOP, MICA, CLDN23, KIAA0586, UBOX5, OSCP1, PTPN3, MYO5B, SEC22B, SNX22, LRRC24, YES1, THBS4, SYCP1, ZNF718, INSL6, POU6F1, ZNF280D, RNF10, BCAR1, VMO1, GTF2IRD2B, LEF1, USP39, SUSD3, SMU1, DGCR6L, UBE2E1, PRR23B, STPG1, IL34, NKAPL, ZBTB43, GNAI2, POTEB3, C8orf34, PPIP5K1, SPTY2D1, MSI2, CA4, SLC60A2, PHF20, PLEKHM3, NOS1, TGIF1, NLRP2, PET117, TNFRSF11A, CIMAP1D, PPP1CC, LRRC59, SACK1D, AKR1E2, FEZ1, MAJIN, GRB10, CCDC62, AIFM1, CCDC87, ERBB3, SHBG, GPR150, TRPM2, SUSD1, RNF19A, SUMO4, NSRP1, SYS1, SLC26A4, FBXO39, RPP38, CIRBP, GTF2H4, ZNF518B, KRTAP10-6, DNAJB6, CIMIP2A, STOM, TXNRD3, TBPL2, TMEM158, ZNF513, SH2D3C, TUB, FAM32A, AMDHD2, BOC, COL5A3, MED9, WNT2, TNIP2, PHAF1, FN3K, RAB41, EOLA1, TRPC5, MIEF2, ARHGEF19, STEAP1B, C5AR2, CHAT, STPG4, ZNF841, SNU13, SP7, PIGB, ANKRD30B, AP5S1, CDSN, KIFC3, GET4, ELOVL5, CH25H, RTKN, CCN6, NOP10, USP46, ROCK2, NADK, IL1RAPL2, ZNF550, SCGB1C2, CADM2, C1orf216, ABRAXAS2, SOX5, RPS6KC1, PCBP3, NPBWR1, NEUROG1, DDIT4L, AMOT, ACTN3, RAX, BARX1, DELE1, ATF7IP2, IPO9, MAP7D2, TTLL11, DIXDC1, CCDC17, CRIP2, SRPK3, SULT1A1, LRCH3, FAM169A, BECN1, STYX, HIF3A, TREX2, NRK, ZNF296, CTPS1, RAB37, NEK5, KDM5B, ZNF154, GP1BB, ZNF180, ZNF839, CABYR, ACTL8, SLCO1A2, POC5, TK2, MAGEA12, ACRBP, NBPF8, RFX8, TP53, SPACA1, COASY, PRKG2, ARHGAP27, LOXHD1, OLIG3, SUMO1, BCR, CD200, ANAPC16, ADGRF5, SPRYD3, HLA-DQA2, SORBS2, HYAL1, PPP1R2, KLHL17, ZNF331, FHL2, ARL4D, LEKR1, MAP1LC3A, LCN10, GFOD1, NLRC4, GPSM2, STX11, TFEB, S1PR3, NMRAL1, B3GNT3, SEC61A2, RBP5, ZNF414, TULP3, SATB2, IRS4, SH3RF1, CFAP53, KANK4, GATAD2A, GABRA5, CFTR, TMPRSS9, TUBB1, ELL3, SIAE, RASAL2, GHR, HIGD1B, PAX8, KLHL11, AMBRA1, CDH1, KIAA0040, DNAJC15, LDHB, HILPDA, AK3, PTPN5, TMEM54, UBE2T, GFI1B, CETN1, BCL7B, PRIM1, LYPD3, MAP2K7, PSMA4, SP8, RAI14, ZNF251, KIAA1217, TPM2, SALL2, SULT4A1, GPATCH4, RNF212, RGCC, MTSS2, PSTK, CLK4, ATP6V0A1, ZNF844, ITGA11, BTAF1, BCL6B, RAB12, AZIN2, COG7, PENK, LPIN1, SNRNP70, SNRNP35, CCDC12, CMTR2, SEMA4A, C20orf96, XPOT, TXNRD1, ACTL6A, BTRC, INTS15, NIPSNAP1, TMC7, RPL39L, LDLRAD4, BCORL1, SF3A1, PRRG3, RFFL, CT45A10, TENM2, NPFFR2, ADAMTS1, TNNC1, TPTE, RINL, DIS3L2, SIAH2, TNNT1, DNAAF6, CHRDL2, TMEM178A, FABP5, KPTN, GTF2H2, GALNTL5, ACSBG2, SLC35D2, OSGIN2, KPNA3, ARFGAP3, NTAQ1, MUC21, ZBTB45, HSPB2, DMKN, PGK1, NXPH2, ZNF280C, MAL2, ORAI3, USP44, NEK10, UBA2, ZNF865, GPC4, MAMSTR, RAB3IP, ZNF764, ZUP1, STARD13, UHRF2, RAB14, MDM4, IDNK, ARL6IP1, MED18, HOXD13, PLBD1, ATXN10, RAB5C, TMEM106A, SHISA3, PIGL, PPP1R16B, AGO1, TAF13, MAGEA6, LHPP, PGD, PRR23C, VOPP1, TDRD9, RPL31, SAXO1, OLFML2A, SPTBN1, CEP97, P4HTM, SLC25A2, SIKE1, MSRB3, SLC35B2, MAGEA3, CFAP276, SEMA4F, ADAR, SERPINB6, LAMTOR4, SUN1, SSH1, HACD4, ILDR1, GHSR, PRPH, RBM45, LIN28A, TNFSF14, MRI1, WFDC12, RPA2, NACA2, CECR2, SLC7A5, ARHGAP36, CLIP3, NOMO2, ZNF619, HSPB9, NUBPL, SLC6A9, PTOV1, MICAL1, ZNF567, PKP1, SLC39A4, TMEM92, GOLGA3, UTP25, RTBDN, ZNF283, LRRC20, ZMAT3, SLC37A1, RFC1, EPB41L3, TRIM15, LYPD5, FBXO43, FAM163A, TLCD4, MBD3L2, PITPNM2, PNKD, PPP1R35, KPNA7, EIF5A2, NUMB, CA3, TCF24, CT45A7, LUZP2, NR1H3, CCDC180, CCDC144A, GRAMD1B, ETNPPL, ZNF132, HCN4, ZNF3, STAU1, RAB4A, H2BW1, POLR2M, TRANK1, TCP11L1, CCDC178, FBXO9, TP53I3, EDNRB

Column: oncotarget-08-39497-s002.xlsx-Lower_methylation_in_Y79-Unnamed_5
Caption: 57265 regions with higher methylation and 20117 regions with lower methylation could be identified (**Supplementary Table 2**)
Genes (103): CCDC9B, SKAP1, ANTXR2, TSPAN1, FOLR1, KCNE2, SLC22A1, TSPAN18, PRSS35, MMP2, WDFY4, RGPD2, P2RY14, SLC10A1, IL1RN, CD160, LMOD2, PCP4, PDYN, MYOZ3, UPP1, GJA1, OR51E1, CSF2RB, RTP4, NET1, CDH26, PTPRE, OR2K2, ST3GAL4, SPOCK2, PDE7B, FABP6, H4C11, TSPY2, RGS3, SPEG, DDC, FOXI1, ANK1, OR1J2, ATP13A4, LRRC49, SIGLEC12, SLC44A5, SLC14A1, RBMY1B, ADGRG5, TTC22, PRXL2A, XCL1, CRACR2A, LMO3, OLFML1, ELAPOR2, KLHDC8A, TSPY1, TMEM61, GABRR2, COLEC10, C10orf90, MGAT5, TSPY3, GHR, FSIP2, GPX8, INHBE, SLC1A5, IRAG1, PDLIM4, ADGB, BPIFB2, LRTM1, PARP8, CST4, LIMS3, ZNF366, SYN3, ME3, PTHLH, SHOC1, KRT71, ARMC3, FABP1, PAX6, KRT14, CRYGD, TMEM72, SPRR1A, ANTXRL, TSPY4, FCRL6, UGT1A5, PHGR1, MYCT1, NAV2, DEFB4A, GABRP, PMP22, RFPL1, THSD7A, MAP3K20, SIPA1L1
